Paper: PMC13710152
Gene lists read by software from the paper's tables and supplementary files (Rummagene). Names were converted to human gene symbols, whatever the organism studied; row order is not kept.

Column: mmc2.xlsx-Mutations-Unnamed_0
Genes (103): APC ARHGAP35 ARID1A ARID1B ARID2 ASXL1 ATM ATR ATRX AXIN2 B2M BAP1 BARD1 BCOR BCORL1 BLM BRAF BRCA1 BRCA2 BRIP1 CASP8 CDH1 CDK12 CDKN2A CHEK2 CIC CREBBP CTCF CTNNB1 CUX1 DICER1 DNMT3A EGFR EP300 ERBB2 ERBB3 ERCC2 FANCA FANCD2 FAT1 FBXW7 GNAS HNF1A JAK1 KDM5C KDM6A KEAP1 KMT2A KMT2D KRAS MAP3K1 MED12 MGA MLH1 MLH3 MSH2 MSH6 MUTYH NBN NF1 NF2 NFE2L2 NOTCH1 NOTCH2 NOTCH3 NRAS NSD1 PALB2 PBRM1 PIK3CA PIK3R1 PMS1 PMS2 POT1 PPP2R1A PRKDC PTCH1 PTEN PTPN14 QKI RAD50 RASA1 RB1 RBM10 RECQL4 RNF43 SETD2 SLX4 SMAD4 SMARCA4 STAG2 STK11 SUFU TCF3 TCF7L2 TERT TET2 TP53 TP53BP1 TSC1 TSC2 VHL XRCC2

Column: mmc3.xlsx-CNA_Gain_Amplification-Unnamed_0
Genes (73): AKT1 AKT2 AKT3 ALK AR AURKA AXL BCL2L1 BCL6 BRAF BRD4 CARD11 CCND1 CCND2 CCND3 CCNE1 CD274 CDK4 CDK6 CDK8 CRLF2 CXCR4 DDR2 EGFR ERBB2 ERBB3 ETV1 EZH2 FGFR1 FGFR2 FGFR4 FOXA1 FUS GATA3 GATA6 GLI1 HRAS JAK2 KDM5A KDR KIT KRAS MAPK1 MCL1 MDM2 MDM4 MEF2B MET MITF MYB MYC MYCL MYCN NKX2-1 NTRK1 PAX5 PDCD1LG2 PDGFRA PIK3C2B PIK3CA PPM1D PRKDC RAC1 RAF1 RHEB RHOA RICTOR ROS1 RUNX1 TERT VEGFA YAP1 ZNF217

Column: mmc4.xlsx-CNA_Loss_Deletion-Unnamed_0
Genes (173): ABRAXAS1 APC ARHGAP35 ARHGEF12 ARID1A ARID1B ARID2 ASXL1 ATM ATR ATRX AXIN2 B2M BAP1 BARD1 BCL11B BCOR BCORL1 BLM BMPR1A BRCA1 BRCA2 BRIP1 CASP8 CBFA2T3 CBFB CBL CDC73 CDH1 CDK12 CDKN1A CDKN1B CDKN2A CDKN2B CDKN2C CEBPA CHEK1 CHEK2 CIC CIITA CREBBP CTCF CTNNA1 CUX1 CYLD DAXX DICER1 DIS3 DNMT3A EP300 EPCAM ERCC1 ERCC2 ERCC3 ERCC4 ETV6 EZH2 FANCA FANCC FANCD2 FANCE FANCF FANCG FANCL FAS FAT1 FBXW7 FH FLCN FOXA1 FOXL2 GATA3 GATA4 HNF1A HOXB13 ID3 IKZF1 KDM5C KDM6A KEAP1 KLF2 KLF4 KMT2A KMT2D MAP2K4 MAP3K1 MAX MBD4 MED12 MEN1 MGA MITF MLH1 MLH3 MRE11 MSH2 MSH6 MTAP MUTYH NBN NF1 NF2 NFKBIA NKX3-1 NOTCH1 NPM1 NSD1 NTHL1 PALB2 PAX5 PBRM1 PHF6 PHOX2B PIK3R1 PML PMS1 PMS2 POT1 PPP2R1A PRDM1 PRKDC PRKN PTEN PTPN11 PTPN14 QKI RAD21 RAD50 RAD51 RAD51C RAD51D RASA1 RB1 RBM10 RECQL4 RNF43 RUNX1 SDHA SDHAF2 SDHB SDHC SDHD SETD2 SH2B3 SH2D1A SLX4 SMAD2 SMAD4 SMARCA4 SMARCB1 SOCS1 SOX9 SPOP STAG2 STK11 SUFU SUZ12 TCF3 TCF7L2 TET1 TET2 TMEM127 TNFAIP3 TP53 TP53BP1 TSC1 TSC2 VHL WT1 XPC XRCC1 ZNRF3 ZRSR2
